Paper: PMC7277483
Gene lists read by software from the paper's tables and supplementary files (Rummagene). Names were converted to human gene symbols, whatever the organism studied; row order is not kept.

Column: biomolecules-10-00728.nxml--Gene
Caption: **Table 2**  Chaperones used to rescue misfolded plasma membrane proteins related to diseasesPharmacological ChaperonesSNCAAQP2AVPR2ABCA1ABCB11CaSRSCN5AGJA1ATP7ACNGA3CFTRSLC6A3GNRHRKCNH2INSRMC4RKCNQ4NLGN3SLC26A4 (PDS)PRNPRHOSLC4A11V2RKCNA5
Genes (21): GJA1, ATP7A, INSR, CFTR, KCNQ4, SLC6A3, MC4R, CNGA3, GNRHR, ABCB11, ABCA1, SLC4A11, NLGN3, KCNH2, AVPR2, SNCA, AQP2, KCNA5, SCN5A, PRNP, RHO
